Paper: PMC8409408
Source: Rummagene, which extracts columns of genes from supplementary tables. Genes are given as human symbols even where the study used another organism, and not in the table's order.

Column: CAS-112-3555-s001.docx-3-parent_gene
Caption: novel transcripts, siRNAs targeting their specific retained intronic regions were designed and synthesized (Table **S1**)  Table S1‐S8  Click here for additional data file
Genes (72): A1CF, A2M, ACOX2, ACSL1, ACSM2B, ADH6, AFM, ALDOB, ALG8, APEX1, APMAP, ARG1, ASL, C1S, C4BPA, C4BPB, C6, C8A, CDO1, CFHR2, CKAP5, COPS6, CYP2A6, CYP2C8, CYP2C9, CYP2D6, CYP2D7, CYP2E1, CYP3A4, DCPS, DEPDC7, DONSON, EPHX2, F12, F2, FBP1, FMO3, FNDC5, FTCD, GBP1, GLYAT, HAO2, HELLS, HGD, HPD, HPX, IGFBP1, LRP5, METTL1, MPC1, MRGBP, MT1X, MYLK, NAT1, PAH, PCSK6, PDIA5, PFKFB1, PHGDH, PLGLB1, RBP4, RHBDD3, SEC14L2, SELENBP1, SLC38A4, ST3GAL6, SUPV3L1, TAT, TRAFD1, TTC38, UGT1A6, ZFAND5
